Paper: PMC5747242
Source: Rummagene, which extracts columns of genes from supplementary tables. Genes are given as human symbols even where the study used another organism, and not in the table's order.

Column: 12876_2017_Article_724.nxml--Variables
Caption: percentage of cirrhosis in the patients with NR was revealed (NR vs. non-NR = **4**)  Predictors of NR in the patients of CHC GT1 and IL28B-CC, Treated with P/R by univariate and multivariate Logistic regression analysisORCXCL9CXCL10CXCL11CCL3CCL4IFN-γIL10Liver cirrhosis
Genes (6): CCL3, CCL4, CXCL10, CXCL11, CXCL9, IL10
